Paper: PMC12753235
Gene lists read by software from the paper's tables and supplementary files (Rummagene). Names were converted to human gene symbols, whatever the organism studied; row order is not kept.

Column: BLOODA_ADV-2025-016100-mmc2.xlsx-1A-All_ABPs_Referenced-Unnamed_2
Genes (128): SPTBN2, FSCN1, FHOD1, CFL1, FNBP4, TMOD3, WHAMM, CARMIL1, BLOC1S1, ARPC3, NCK2, FMN2, DIAPH1, FLNA, S100A14, VCL, ARPC1A, MSN, S100A6, BRK1, RHOBTB3, TLN2, COBL, MYH7, MYH9, ACTA1, ENAH, PI4K2A, BAIAP2, NCKIPSD, INF2, ACTR2, MYH4, RAC1, GRID2IP, SPTAN1, MYH11, DCTN1, RHOA, MYH3, ARPC2, WASF1, ACTN4, TPM2, HCLS1, IQGAP2, CORO7, DAAM1, JMY, WIPF1, DCTN5, NCKAP1L, MYH2, MYH6, MYL6, TLN1, MYL12A, SPIRE1, CORO1C, ARPC4, FMNL3, FMNL2, DCTN3, FMN1, WASF3, WASHC3, LMOD1, ABI1, VASP, TWF1, CTTN, CORO1B, WAS, TAGLN2, RHOC, ACTR1A, ABI2, TNS1, TPM4, MYL4, S100A9, FHOD3, LCP1, LMOD2, MYH14, MYH10, MYH1, MYL12B, PFN1, CAPZB, ACTBL2, SPIRE2, COBLL1, WASHC1, EZR, PARVB, DIAPH2, ACTR10, CORO1A, FNBP1, FMNL1, NCK1, DSTN, APC, CDC42, DIAPH3, WASHC4, LMOD3, NCKAP1, ACTN1, S100A8, RDX, CAPZA1, DBNL, FHDC1, FNBP1L, DAAM2, ACTG1, S100A4, ACTR1B, DCTN2, ARPC5, BLOC1S6, CFL2, ACTR3, DCTN4, NF2, SRA1

Column: BLOODA_ADV-2025-016100-mmc2.xlsx-1B-All_Controls_Referenced-Gene_names
Genes (37): SLC4A1, STOM, ACKR1, MPP1, GYPA, SPTB, SLC2A1, ATP2B4, ALDOA, GYPC, CAPZA2, TPM1, CD47, ADD2, GYPB, ICAM4, EPB41, CA4, GAPDH, BCAM, CALD1, KEL, ANK1, ACTB, RHAG, CA2, PFKL, DMTN, PFKM, XK, SPTA1, ADD1, TMOD1, PRDX2, TPM3, EPB42, CD44

Column: BLOODA_ADV-2025-016100-mmc3.xlsx-2A-RNAseqHITS-ProE-BasoE-OrthoE-Unnamed_1; BLOODA_ADV-2025-016100-mmc3.xlsx-2A-RNAseqHITS-ProE-BasoE-OrthoE-Unnamed_6; BLOODA_ADV-2025-016100-mmc3.xlsx-2B-RNAseqHITS-CB-BFUe-CFUe-Gene_names
Genes (97): S100A4, APC, CAPZB, SPTAN1, PARVB, DCTN1, MYH3, S100A8, S100A6, DCTN4, MYL6, ARPC1A, CORO1B, BAIAP2, EZR, SPIRE2, ABI2, HCLS1, ACTN4, FLNA, TLN2, NF2, DCTN5, CFL1, CORO7, ACTR1B, WHAMM, TPM4, FMNL1, NCK1, TAGLN2, WASHC1, SPIRE1, CFL2, SRA1, WASHC4, WIPF1, DIAPH2, VCL, IQGAP2, CORO1C, SPTBN2, INF2, ACTG1, FHOD1, WASF1, CDC42, MYL12A, CAPZA1, TNS1, ACTA1, FNBP1L, FHOD3, DCTN3, CORO1A, MYH10, VASP, BRK1, FSCN1, TMOD3, DAAM1, CTTN, JMY, NCK2, S100A9, MSN, ACTR1A, ARPC2, ARPC5, TLN1, WASHC3, ACTR10, FMNL3, RHOA, ACTN1, MYH9, BLOC1S1, ACTR3, ARPC3, PFN1, ARPC4, MYL12B, ACTR2, FNBP4, DIAPH3, DCTN2, MYH11, RHOBTB3, MYL4, LCP1, RDX, DIAPH1, PI4K2A, DBNL, RAC1, TWF1, DSTN

Column: BLOODA_ADV-2025-016100-mmc3.xlsx-2C-LCMS-HITS-ProE-BasoE-OrthoE-Unnamed_1
Genes (49): BRK1, CORO1A, VASP, EZR, CDC42, ACTG1, TAGLN2, DIAPH1, ARPC5, MYH10, CTTN, ACTR3, WASHC4, WIPF1, TLN1, ARPC2, IQGAP2, TNS1, FSCN1, DSTN, ACTR2, CORO1B, TPM4, VCL, HCLS1, CORO1C, ACTN1, FMNL1, DBNL, MYH9, ACTR10, RHOA, INF2, ARPC3, LCP1, CFL1, PFN1, NF2, SRA1, FNBP4, CORO7, CAPZB, FHOD1, SPTBN2, NCK1, S100A4, FLNA, TMOD3, MSN

Column: BLOODA_ADV-2025-016100-mmc3.xlsx-2C-LCMS-HITS-ProE-BasoE-OrthoE-Unnamed_6
Genes (45): RHOA, S100A4, VASP, ARPC2, ACTG1, VCL, TMOD3, IQGAP2, CDC42, DSTN, TPM4, ARPC3, CORO1B, LCP1, CFL1, MYH9, NCK1, ACTR3, TNS1, TAGLN2, ARPC5, WASHC4, TLN1, ACTR2, NF2, DIAPH1, INF2, FHOD1, CAPZB, DBNL, ACTR10, CTTN, FSCN1, CORO7, PFN1, SRA1, CORO1C, MSN, ACTN1, HCLS1, EZR, MYH10, FNBP4, CORO1A, FLNA
